Paper: PMC11545569
Gene lists read by software from the paper's tables and supplementary files (Rummagene). Names were converted to human gene symbols, whatever the organism studied; row order is not kept.

Column: 12920_2024_2019_MOESM1_ESM.xlsx-2_res-gene50
Genes (44): ADORA2A BTLA BTN2A1 BTN2A2 BTN3A1 BTNL3 BTNL9 CD160 CD200 CD200R1 CD209 CD226 CD244 CD27 CD274 CD276 CD28 CD40 CD40LG CD47 CD48 CD70 CD86 CD96 CEACAM1 CTLA4 HHLA2 ICOS ICOSLG IDO1 LGALS9 PDCD1LG2 PVR SIRPA TIGIT TMIGD2 TNFRSF14 TNFRSF4 TNFRSF9 TNFSF14 TNFSF18 TNFSF9 VSIR VTCN1

Column: 12920_2024_2019_MOESM2_ESM.csv--Gene_Symbol
Genes (21): HLA-A HLA-B HLA-C HLA-DMA HLA-DMB HLA-DOA HLA-DOB HLA-DPA1 HLA-DPB1 HLA-DQA1 HLA-DQA2 HLA-DQB1 HLA-DQB2 HLA-DRA HLA-DRB1 HLA-DRB3 HLA-DRB4 HLA-DRB5 HLA-E HLA-F HLA-G

Column: 12920_2024_2019_MOESM4_ESM.xlsx-2_res-TF
Genes (13): BRD4 CDK9 CEBPA CEBPB CEBPD CTCF E2F1 GABPA HDAC1 IRF1 KLF4 MAX MAZ
